Paper: PMC8130444
Source: Rummagene, which extracts columns of genes from supplementary tables. Genes are given as human symbols even where the study used another organism, and not in the table's order.

Column: 12920_2021_978_MOESM6_ESM.xlsx-Sheet1-Unnamed_12
Caption: calculated how much of the CNV block overlapped with gene (CNVvsGeneOverlap% in Additional file **6**)  Additional file 6. CNV blocks overlapped with DDG2P genes. Description: The list of Bantu CNV blocks overlapped with DDG2P genes
Genes (1626): NRXN1 BBS9 DDB2 SH3PXD2B TTC7A WDR81 HOXB1 CC2D1A CRYAB GMPPB RTEL1 HR CDH23 ALX1 SAMD9L CHD4 LHX4 DHODH SCARF2 KMT2E PTHLH TMEM260 LDB3 SATB2 NAXD SLC52A2 PAX6 IGF2 DLL4 SAMD9 HEXA GATAD2B KDM5B SNX3 FGFR3 XRCC4 HRAS BMPER TAC3 H1-4 TOE1 DHDDS FIG4 ASL FZD5 ATP1A3 BOLA3 ESCO2 TUSC3 ATM ZMYND11 BANF1 SCYL1 DRC1 FBXL4 MED23 UQCRQ RAB11B IFITM5 HSD17B4 HOXA1 COL11A2 DYNC2I1 NAGS PTH1R CHD2 DSE RPGRIP1 CEP83 SPR ATP6V1B1 DOCK7 ACTA2 PYROXD1 MOGS XPA SNX14 RAPSN SMAD4 NODAL FANCE GALT MYCN TBCK LARP7 INPP4A PHIP FBN1 ZEB2 DRC4 MTO1 HSPG2 CYP24A1 ABCD4 PIK3R2 COL25A1 SLC33A1 NDST1 KARS1 GRM1 YAP1 EDAR CRADD TCF4 DNAJB13 KIF1A BHLHA9 BPNT2 ELAC2 HMGCS2 WDR11 THRA COX15 PLEC ASXL2 FANCF COA5 PAFAH1B1 FASN CFL2 SIL1 CRX CD96 PIGY DPM1 MCCC2 NDUFS4 MBOAT7 SIX1 COL4A2 P4HB VMA12 XYLT1 GLDN ARL6 SNIP1 LMX1B DLX5 RORA UBE3A STIM1 RAD50 TRPS1 SLC24A4 KRAS MFRP CLPB SNRPB BTD MYOC HPD LGI1 VRK1 ITGA8 FKTN CTCF COL6A3 STN1 TSHB PTPN11 KRT74 CYC1 FANCL H4C2 TUBGCP6 ETFB MAN2B1 POLR3A VDR MRE11 FANCD2 NSMCE3 EXT1 TFRC SLC6A1 PRUNE1 TMEM114 TCF20 WDR26 CDH15 ALAD RAX CTDP1 TELO2 KPTN CHUK COG5 ZNF526 ECEL1 ADGRG6 MSX1 NEB SMOC2 LYST NPHP1 CDC45 HLCS CHST3 MECR DYM TSEN54 TAPT1 CDC6 SETBP1 PLOD2 FAM20A SUFU PSMD12 ARID1B MFSD8 TRIM32 HEXB DNAH5 RUNX2 DNMT3A ETHE1 NPHP3 RPGRIP1L CSTA B4GALT7 RRAS CAMK2B GTF2H5 LAMA2 ASCL1 NSD1 NUS1 SEC23B SUCLG1 CA8 SPTLC2 TMEM165 SCN11A PIGG RNASEH2A COX6B1 MMACHC PTH RERE PLA2G6 GLIS2 NBAS NDUFA9 GUCY2C CDKN1C TCTN1 PLCB1 RIT1 PDE4D MTMR14 PSMB8 MPV17 SPARC PCNT PTEN FBXW4 CRYGC EFTUD2 SAMHD1 ALDH7A1 FLAD1 FGF3 IFT122 NHP2 TRAPPC11 RNASEH2C CYB5R3 CLN5 NADK2 NTRK1 RIPK4 RET SLC27A4 NR2F2 USP7 TBX4 PLCB4 RSPH3 POMP POGZ EMC1 LBR PEX11B CLMP CCDC78 TXNL4A APTX NDE1 DDC MMUT GJA8 SEC61A1 SMARCB1 CRBN SELENOI ADRA2B CSTB ELN SPTAN1 MMAB MANBA AP4E1 TACO1 KLHL40 CPS1 LMBRD1 MYT1 POLR3B RUBCN UBR7 PITX2 NDUFV1 HNF1B PALB2 TAF2 GPAA1 GDF3 SCO1 MPDZ STAT5B PLAA NOTCH2 CCNO CERT1 MPDU1 FOXE3 STRA6 NR1I3 FANCA CEP63 DOCK8 SKIC3 HIVEP2 UFM1 MPLKIP ABCB6 SLC39A13 TPM2 SHH DHFR KANK1 UBE3B TCTN2 FLG CLP1 MEGF8 USP18 KLHL7 TRIP12 KDM6B MESP2 RAB18 TCF12 HMGCL TANGO2 AGL NGLY1 XPNPEP3 MSX2 SACS FBXO25 CLPP PRKD1 RSPRY1 BBS10 CRB2 CBS ANKRD26 GALNS CLCN7 COQ9 P3H1 NUBPL CACNA1H C1QBP CHRNA2 PGAP1 PDE10A SHANK2 TBC1D20 BICD2 ASCC1 FAM161A GALC NTRK2 ZBTB16 TBXAS1 NECTIN4 DLAT MCOLN1 SRP54 GNA11 HMX1 EMG1 SECISBP2 LRIT3 TGDS ROBO3 GNB5 ADK CEP104 IARS2 COL13A1 DNM1 DYRK1A SLC2A2 CHD3 YWHAG GPC6 RYR1 PRRT2 ASH1L IFT140 SLC24A1 MLYCD MORC2 MYO5B EIF4A3 FEZF1 GATA2 NEU1 SETD1A D2HGDH LFNG GDF1 CRKL PEX16 TAF13 SLC10A7 NIPBL SLC31A1 TMTC3 EPHB4 HSD3B7 TGFBR2 CPAP ETFDH ARL14EP MSI1 RPS19 CDH3 MYH3 SLC19A3 PUF60 PDSS2 CNTNAP1 SCN8A AIMP1 FYCO1 ALG2 SLC9A9 NFIB TRPV3 DNAAF4 GBA2 PPA2 CTSD FAH DNAJC12 WNT7A RSPO4 DNAAF5 GLDC NOP10 SRD5A3 SCN1A ZIC2 ADAR GLB1 KITLG RANBP2 GNAI1 RSPO2 JAGN1 SF3B4 SOX17 KCTD1 SOX10 MOCS1 MECOM CCDC88A TSHZ1 HSPD1 ZBTB40 IRX5 TUBB4A OTUD7A CWC27 PAX9 UBTF TRMT10C MAP2K1 NKX2-5 PKD1L1 CCBE1 GRIN2A CDT1 CRYBB1 SDCCAG8 ODAD1 RMND1 AKR1D1 ORC6 UFC1 LAMB1 EOGT CACNA1D DMPK INPPL1 TBX15 GNB3 YY1 WDR35 GAMT AHI1 AP3B2 OTULIN TGFBR1 PURA BPTF SLC4A1 LRRC56 SCO2 SH3BP2 DLD PC COLEC10 SIX5 HDAC4 SNAP25 SLC4A4 COG7 NACC1 KCNMA1 QRICH1 STXBP1 SMC3 POMGNT1 ERCC1 PLXND1 ASAH1 NECTIN1 AARS1 NR2F1 TFAP2A LAMA1 COQ4 KANSL1 MYPN PKHD1 TBL1XR1 NPHS1 CA5A PEX1 SLC4A11 CRELD1 GNAO1 KMT5B CEP290 DYNC1H1 ATIC TSEN15 IFT80 RAB3GAP1 CTSA CHRNG PSPH PITX3 LRAT HIBCH PLK4 ZMYND10 SMPD1 SLC25A4 GLE1 VIP DEPDC5 LEFTY2 KCNA2 LAMC3 FTO RSPH1 PRMT7 PCCB CEP41 GJB3 BFSP2 NOTCH1 TTN TRIP11 HPS1 SLC39A8 HNRNPU WT1 GNPTAB STT3A PAPSS2 ALG12 UMPS CEP152 POLR1D CACNA1A CRYBA1 ACY1 TCN2 TUBA1A MMADHC ATP6V1B2 ORC1 TFAP2B MBD5 COMP ASPM BBS1 NCAPH CYP1B1 CIB2 GLI3 KCTD7 LRP5 NBN PACS2 HARS1 WNT3 NDUFS1 PEX6 SCN2A ACTB STAG1 GALK1 NDUFA10 MKS1 IFIH1 HPGD EBF3 COLEC11 UNC80 GLI2 PCGF2 FANCM KMT2D RELN KCNT1 PIGT LIAS FANCC TREX1 CREBBP TRMT1 DDR2 CHAMP1 WDR19 CHRNA1 DLL3 VIPAS39 CACNA1C SALL1 KRIT1 GRIN2D LRIG2 RARB DVL1 RASA1 C2CD3 PGM1 COQ5 PNKP AUH KBTBD13 ODAD2 RPE65 KMT2C NCAPD3 SLC25A26 POMT1 DOLK NPHS2 CKAP2L SLC2A1 ANTXR1 SMARCA4 RECQL4 GRIN2B ACBD6 ENPP1 TYRP1 TMPRSS6 GFAP AUTS2 OTOGL HAX1 POMGNT2 VANGL1 NAGA MTOR RETREG1 RNASET2 RAD21 AAAS LARGE1 KMT2A CDH1 PEX3 TBX5 STT3B GUSB FKRP BRCA1 KCNC1 CCND2 TBX3 BCS1L ALG9 ERCC5 PECR VSX2 SLC6A3 RIGI BPIFB6 ITCH PLOD1 MTRFR FBP1 ZFYVE26 NCAPD2 GLUD1 LRPPRC OSGEP TK2 DARS1 ACTG1 PET100 PTPN14 CDK13 WDPCP NDUFS7 TBC1D24 KCNQ2 SMAD6 SDHA UBA5 MYH11 NDUFS8 TBC1D23 BIN1 ACVR1 EP300 BCKDHA RPS23 CACNA1G ARHGAP31 LRP2 TGIF1 FOXE1 GORAB PIGV ASS1 PIP5K1C NSUN2 PPP3CA SLC25A38 NT5C3A TSC2 DSG1 IL11RA TMEM135 TSHR MCCC1 ARID1A COASY ARID2 PTDSS1 TDRD7 GRIN1 CTSK NLRP5 SMAD2 PPP2R5D TLL1 PGAP3 SLC6A5 RFX6 PDE6G SYNE1 GBA1 DDX59 ELMO2 AMT GPSM2 NR5A1 IL11 EVC LIPN COL6A1 TRIP4 H3-4 PIK3R1 CACNB4 TUBGCP4 OTX2 HOXC13 CRYBA4 SLC12A6 COL4A1 GABRB2 FGF9 TRPM1 MMP21 TP63 NPC1 MAFB SIX6 GDF5 ANKRD11 MLC1 DCAF17 PPP1R15B GCSH CIC WNT5A HECW2 SMO CDON ITGA6 ZSWIM6 B3GALT6 PRDM12 NRXN3 TMEM237 CCDC39 PTS ENTPD1 CEP135 SYT1 PSAT1 SOX9 GABRB3 SHANK3 PPM1D CHD8 EDNRB EXT2 USB1 GDF6 GNS COG4 DARS2 TRAPPC9 SLC17A5 UROC1 BRAT1 SMCHD1 PEX13 LONP1 KIT SEC23A AGPS TMEM70 NALCN CYP2U1 TEK HOXD13 PEX12 SIX3 SLC25A24 MKKS AFG3L2 NAA15 WWOX KIF7 QDPR ARCN1 TUFM TBR1 DDHD2 KIF11 NKX6-2 CLN6 PHOX2B NUP62 SLC6A17 SLC45A1 WNT1 COL10A1 KCNJ11 IGHMBP2 GFM1 STAMBP FLVCR2 KCNJ6 PDHX SETD2 FAT4 FRAS1 TM4SF20 SLC46A1 ROGDI PEX7 MAT1A ANKH SLC25A22 HADHA CSNK1G1 SYNGAP1 NAGLU MED13L FLNB FRRS1L DPM3 GPX4 PNPT1 POC1A ASXL3 NFIA GMPPA COG1 MMAA CDK5RAP2 FH SOX11 SCRIB PDSS1 SET OTUD6B WAC IFT172 FOXN1 ODAD4 HNF4A PAH MMP13 PXDN LINS1 ABCC9 DDX6 OXCT1 SUMO1 ALG8 TWIST2 KDM5A GM2A GABRA1 STIL DHX30 SGSH BCKDHB CEP57 ATOH7 DHCR7 CLDN19 MITF TCTN3 CC2D2A CUL7 MAPK10 SLC5A7 GNAI3 SCAPER GABRG2 TGFB3 AMPD2 DNA2 ERCC2 MDH2 KAT6B SZT2 ALG1 CLTC SLC52A3 ACTA1 PACS1 GJB2 TINF2 NRXN2 CTNNA2 FGFR1 RNF168 CUX2 GTF2E2 SUMF1 CRPPA EDNRA ZNF713 NRAS H4C11 AASS MGP PLOD3 TUBB3 CHSY1 MOCS2 CHRNA4 GAA HADH KMT2B TGFB2 EED TH H4C3 PHGDH FTCD PROP1 PLPBP DHTKD1 NPC2 PEX14 EHMT1 KIRREL3 PIEZO1 HOXA11 MTHFR SLC12A5 VPS33B PEX5 ZNF750 GRHL3 DENND5A PSAP ZBTB18 LRBA CIT PIGQ PTF1A ST3GAL3 TACR3 ALG3 GNB1 POC1B PHF21A PREPL DIP2B ABHD5 SHROOM3 LTBP2 IDUA FGF12 ARSB KCNQ5 FOXF1 GTPBP3 ITGA7 CAD DDX11 ERCC6L2 DNMT3B CHRNB2 KPNA7 ATP8B1 TMEM216 POU1F1 PHC1 WRAP53 PTCH1 AKT1 TSC1 GNA14 FLT4 ZFPM2 RARS2 ZFP57 MRPS34 KCNH1 COL9A3 TRIP13 ACOX1 SLC25A15 JAG1 LHX3 CCDC88C ERCC4 AHDC1 GATA6 TUBB2B C12orf57 TECPR2 CCDC40 COX14 ADGRG1 SMG9 FREM1 CNOT3 CACNA1E SHOC2 DIS3L2 MAN1B1 HGSNAT SLC35A1 BRCA2 COQ2 GATA4 HYLS1 PCBD1 ALDOA PITX1 SOBP GNAS EXPH5 GNPTG ROR2 SLC5A5 XYLT2 FN1 IFT43 NKX2-1 ALDH3A2 KCNK9 GCH1 PEX19 ZNF462 SLC6A9 RNF135 AP4S1 HESX1 IVD PLCG2 PYCR1 COL2A1 SOS1 PRKAR1A ACADVL CAV1 KCNJ10 DGAT1 ACTL6B KAT6A UGT1A1 STAT2 PIEZO2 LGI4 NFIX CAPRIN1 ALMS1 MED17 KIDINS220 HPSE2 DNAAF19 DRC2 SON FOXC2 HOXA13 DDHD1 STAR FAR1 FOXP2 KIFBP WNT10B MC2R EZH2 NKX3-2 CPAMD8 COL1A1 SLC2A10 TMEM126B KCNC3 TLK2 ST14 BLOC1S6 HSF4 AFG2A MAPRE2 BRPF1 AFF3 SEC24D CSNK2A1 CRYAA MYLK PAX2 KCNQ1 PDGFRB NF1 MICU1 DCC IGFBP7 TNFRSF13B PIGM MYH8 GON4L SOX2 EIF2AK3 SDHAF1 ZEB1 BBS4 ERF SHANK1 GNPAT SURF1 CLCNKB TBX1 SLC1A2 DVL3 MNX1 EOMES BRIP1 FOXP1 GNAQ IRF6 ORC4 RBM28 LEMD3 CHD7 FGFR2 AIPL1 PIGO GHR MEGF10 SLC26A2 RAD51C ANO5 MYH6 TRAPPC12 SLC25A20 CCDC8 TMEM67 SLC35D1 TRIO CAPN10 FTL FAM20C ALDH5A1 ELOVL4 SNRPE RYR3 EDN1 GRIK2 ASXL1 CISD2 PRRX1 PMS2 BLM SLX4 ETFA WDR45B ACAN GCDH B9D1 AGA DSPP SMARCA2 IGF1R EVC2 PTPRF AIRE LRP4 UQCRB MEF2C EGR2 ALS2 PAX8 GRM6 PNPLA1 HCN1 SCN4A FANCG MAGEL2 RBPJ FBXO11 FOLR1 DDOST MYH10 PGM3 PIK3CA SETD5 FOXG1 ZMYM6 RBM8A POLR1A ASPA LIPT2 GJA1 SIK1 TKT RAI1 PEX10 DCDC2 PEX2 INPP5K CSPP1 CRIPT FLVCR1 UTP4 CA2 NOVA2 PCCA GMNN NAXE LIG4 RAF1 NPR2 ITGA3 LZTR1 PAX3 JAK3 BBS12 RPL11 TSEN34 COL4A4 VAC14 LRP6 SKI KIF22 ELP2 STX1B FGF10 BUB1B MYT1L ERCC3 CRYGD TTI2 TAT PYCR2 HYAL1 GFER DNAAF11 TWIST1 CTC1 PDE6H CRYBB3 DHCR24 RAB3GAP2 SLC13A5 DSTYK CFAP418 ALX4 MCPH1 DYNC2I2 SPG11 PCYT1A PARN GABBR2 TUBB WDR73 PARP1 ACAD9 AP4M1 DPF2 QKI ATAD3A HYDIN NFU1 PRSS56 NOTCH3 GRHL2 DCHS1 NUP107 ERCC8 AK2 TCOF1 CRYBB2 CD151 ARSA CAMTA1 ALDOB RAC1 ATP13A2 SLC25A19 DPAGT1 MYO5A KLF1 COQ8A PEX26 AKT3 NDUFAF2 BBS5 CBL ZIC1 BSND CTNND1 BMP4 FKBP14 GJC2 RALGDS KDM1A RGS7 INPP5E ERMARD CRB1 ACO2 PGAP2 GLIS3 POMT2 NMNAT1 GATM FBN2 POLG DOCK6 CDK10 GJA3 RAB23 CNKSR1 BLTP1 IGF1 PRMT9 MASP1 GALE BMP2 NANS ZCCHC8 LARS2 ERLIN2 CLN3 DYNC2H1 THOC6 TRPV4 TRIT1 TBCD ALG6 THAP1 NEK1 ATP8A2 ACADM WDR62 FUCA1 COL18A1 FOXC1 AFF4 EEF1B2 COX10 POT1 SLC35C1 ALPL ERBB3 TTC8 IHH RTTN DHRS3 ALDH1A3 SKIC2 CTNNB1 ACP5 ZMPSTE24 MGAT2 EPG5 CLCNKA SBDS DNAAF3 BRAF MTRR AGXT MAP2K2 MAF HINT1 SPECC1L COL9A1 PHACTR1 SMARCE1 MAB21L2 AGK WNT4 ALX3 VPS13B UVSSA TBCE TUBA8 PRDM6 ATR RFT1 PRSS12 POLD1 DLG4 ST3GAL5 MCEE GAD1 RAD51 TRAF7 ARMC9 GLUL SOX5 NOG PDCD10 ARFGEF2 TUBG1 JAM3 PIGW PYGL CUL3 ALDH18A1 RIN2 ASPH MEOX1 NPHP4 MAGI2 HTRA2 FOXL2 LTBP3 TUBB2A ABCB11 CFC1 MATN3 EXOSC3 ADAMTS18 MTF1 FREM2 CHST14 CENPF PIGL UBR1 SPAG1 ADA L2HGDH TBX20 MMP14 CASP2 PPP1CB AP4B1 UBE2T ITPR1 ABCC6 B3GALNT2 RAC3 DAG1 MPI VLDLR MYH9 KCNK4 PPP2R1A RRM2B ZNF599 SRCAP PLCE1 FZD6 ODAD3 LRPAP1 LIPT1 ALG11 ABL1 VMA22 ACVR2B CNTNAP2 MAP3K1 BBS2 RAB11A TMCO1 NEK8 KIF5C MTR ACADS SCN1B ASCC3 CHMP1A MRPS22 HYCC1 PPT1 TYR TGFB1 AXIN1 KCNE1 COG8 KCNQ3 TBX18 SPRED1 EYA1 DBT XPC TERT CTNS FOXRED1 SMAD3 BCL11A CARS2 COL9A2 MFSD2A BMPR1B TRAIP COL4A3 KIF2A PMM2 SALL4 ACAT1 KIAA0586 ARG1 SIN3A CCNA2 LMNA ERCC6 SMARCAL1 PEPD EPB41L1 SCN3A CRIM1 NEDD4L TTC19 SPRTN PIGN SLC22A5 COA8 FANCI EEF1A2 ALDH4A1 POLR1C GZF1 TSEN2 OBSL1 SPEG KCNB1 TRIM37 ZBTB20 TPP1 RABL6 CAMK2A BBS7 ADSL SRGAP3 RTN4IP1 MYO7A PNPLA2 SMOC1 HACE1 DMP1 MAP3K7 CLN8 ADNP SC5D SNAP29 COL11A1 UROS KCNH5 IARS1 TAB2 DEAF1 RNASEH2B FBLN1 GLMN FRY EMX2 FMN2 FAM111A

Column: 12920_2021_978_MOESM5_ESM.xlsx-Sheet1-Unnamed_0
Caption: with developmental disorders, we identified overlap (at least 1 bp) of our common (≥ **5**)  Additional file 5. The list of DDG2P genes used in our analysis. Description: The list of DDG2P genes used in our analysis to detect genes overlapping with Bantu CNV blocks
Genes (1781): CNKSR1 BRPF1 CTNND1 STAT2 HMGCS2 LRRC56 DCX TSC2 DYNC2I1 RIT1 CLPB EVC2 CRYAA FLT4 PNKP LRPAP1 HNRNPU NKX2-5 FBN2 ZNF750 KLF1 ADAR CEP152 NFIB CKAP2L IL1RAPL1 ERCC1 SLC25A15 PHIP MTO1 BIN1 PEX11B NSD1 KIF22 DNAAF5 PLOD3 GNPAT PIGG DDOST CACNA1C NHP2 ACTB POLR3B LARS2 RETREG1 GABRB3 GRIN2D FGFR2 KIDINS220 BICD2 RAB3GAP1 SLC4A1 PCNT ALMS1 PCCA FBXO11 PYCR1 GLIS2 OTX2 PKHD1 PEX3 NDUFV1 EBF3 GFAP RPGRIP1L CDKL5 VIP SOX17 SMAD3 MKS1 HADH DPM3 FTCD MYO5A WNT1 CCNO GTF2H5 RNF113A CRYBB2 CDH3 VAC14 ITGA3 COL9A1 GNAI1 PTEN SLC10A7 SC5D POLD1 HPS1 ABCC9 TRAPPC11 CFAP298 ACAN XPNPEP3 EPHB4 TXNL4A CHRNA2 FOXL2 PTPN11 RAC3 ALS2 EDN1 BLTP1 NDE1 BFSP2 TUBB4A RSPO2 RTTN EXT1 GNA14 KLF8 GNS GNAO1 POLR3A SDHAF1 PYROXD1 SEC23A PLCG2 PMS2 PACS1 KDM6A TRIO CSTA FANCI TRPM1 KAT6B PEX1 CHST3 HPD ACTL6B COQ9 GABRB2 ST3GAL5 DSTYK GALNS CRPPA FANCF MC2R SIK1 BLM RAB11A EED DSG1 ASPA ZNF462 TSHZ1 TMEM135 SPEG TGFBR2 ST14 ACP5 NOTCH3 RPS23 ST3GAL3 IDS GRM6 PPP1CB KRT74 PTPRF GDF3 LRP6 BHLHA9 TUBB2A GRIA3 EEF1A2 TMEM260 MYH6 SIN3A CEP104 ERBB3 FOXG1 PCBD1 PUF60 SLC12A6 EDNRB GAD1 CBS TCF4 GRM1 CPAP TOE1 ARID1B CLMP WDR45B STIM1 SPTLC2 STX1B KMT5B TAPT1 UBE3B ACVR2B TGIF1 NOTCH1 MPLKIP NDP AP4M1 SON GUCY2C MED23 GNA11 ADA ECEL1 NUP107 MAMLD1 BGN SPRTN ZFPM2 NGLY1 PHF21A VDR TRIP4 COL11A2 WNT3 BBS2 SLC25A26 BTD GJB2 CRYAB GLUL HYLS1 GLMN MID1 PGK1 SLC25A22 POMT1 ANTXR1 NTRK1 GPC3 LTBP2 MPI DDR2 RAC1 COL4A2 QKI SAMD9L STAR TSEN34 DVL3 ANKRD26 HPGD GLI3 RIGI TUBG1 COL6A1 NRXN3 SLC25A38 AGA HR CRKL ASPM AGK FANCC MTF1 POLR1A ZFYVE26 KCNT1 DRC4 RAD50 CCDC40 HARS1 BBS12 ANKRD11 GCH1 SNIP1 CTSA TKT AK2 CAPN10 AP4B1 KIF1A SLC4A4 FOXF1 PRKD1 GSPT2 ARSA LAMA2 TCF12 LARP7 EMX2 STS PDGFRB ALDH7A1 ARMC9 MYOC ITGA7 SHOC2 ASXL3 EDNRA RLIM PHC1 PEX6 PTDSS1 TAC3 CLDN19 PKD1L1 CRYBA4 ALG6 DHCR7 ERLIN2 TRIT1 NRXN1 DCC ACO2 RECQL4 XYLT2 TBC1D23 MTRR SEC23B LIPT1 TMEM114 EMC1 MYH11 RPL11 PIGT MFSD8 VMA22 CCNA2 TDRD7 DNMT3A MMUT GALT MOGS PNPLA2 PEPD BRCA2 KCNE1 DNAJB13 EHMT1 GAA GNB3 IFITM5 GTPBP3 FKRP GNPTAB SPR PHACTR1 CLTC SRPX2 IGF1R ARID2 RRAS FN1 ERCC8 SMOC1 MAPRE2 ADSL RBM10 ABCC6 MMACHC SMARCB1 VPS13B ADNP ELN PSAT1 NBN HPRT1 RALGDS GABBR2 DCDC2 CRB2 COL25A1 ZNF713 BMP4 FBP1 DHFR ZBTB20 TBX5 TYR ALAD PLCE1 FOXC1 SLC31A1 CRYBB3 TCTN2 NDUFS1 HNRNPH2 ZDHHC9 HIVEP2 SPAG1 OXCT1 POMGNT1 SMS EIF2S3 P4HB MRE11 ACADS GATAD2B BCKDHA TPM2 PLCB1 RSPRY1 LIPT2 NEXMIF PCARE RAF1 CSTB HNF4A ACOX1 KCNMA1 APTX TSEN54 ALDH5A1 MECR IARS1 RPS6KA3 CHD8 CHST14 IGFBP7 CCBE1 FMN2 TLK2 SOX5 CEP135 LHX4 TBCD SYNGAP1 PIGL PLAA PCCB RAB11B NUP62 LIPN PEX19 TAT DHTKD1 FASN PEX16 MYT1L UQCRQ CACNB4 ZIC3 WNT10B PALB2 SMARCAL1 SLC24A1 ALG12 AFG2A SLC5A7 KANK1 ALG9 H4C2 WDR45 FTO PRRT2 GUSB ALG13 LRPPRC TUBA8 NDUFAF2 CLN5 B3GALNT2 GALK1 GPX4 ERCC6 ALG2 RSPH1 COG4 ABHD5 CYP24A1 EGR2 LRAT PIGV GRHL3 DYNC2H1 PORCN RPS19 ALPL CUL3 USP27X CASP2 ITGA8 RARS2 MED13L USP7 EEF1B2 CHD7 SOX2 COASY NFIA NDUFS8 HCN1 SLC24A4 YWHAG HLCS PYGL COX15 NEB DNAAF4 DARS1 LRIG2 TMEM165 SLC1A2 CFC1 CA5A FAH ALDOA ALDOB CAMK2B PPP2R5D ARSL NACC1 B9D1 RUBCN SLC25A4 SYP EOGT PAX9 IGF1 NPHP1 TBC1D24 MAP2K1 PEX26 CTSD TRIM32 CCND2 FAT4 SHOX ACY1 PAFAH1B1 LMX1B ASS1 MPDU1 MAPK10 WRAP53 FANCD2 TCN2 ODAD4 FAM111A PRDM6 CAD ALX1 PRMT7 ESCO2 ZMPSTE24 AGL INPP5E FTSJ1 PIGM DEPDC5 PEX5 DYNC1H1 DNAAF11 CRBN RBM8A TUBGCP6 DHDDS TLL1 RYR1 ORC1 CRIPT CTNNB1 ZBTB40 EXOSC3 TEK ERCC2 PCDH19 TCTN1 QRICH1 BBS7 CD96 NDUFB11 NKX6-2 TM4SF20 TAF2 GDF1 H4C3 RET UFC1 GJA3 CENPF UMPS AGTR2 HESX1 CTC1 FBLN1 RGS7 GK DVL1 NBAS AP4E1 ANKH COL6A3 B4GALT7 TSHR SNRPE COLEC11 SLC46A1 CBL PECR CSNK2A1 MYO5B EPG5 FRAS1 NODAL CCDC88A DARS2 FGF3 SUMF1 COL18A1 SLC22A5 PHF8 NR1I3 BCAP31 ERCC4 FOXN1 ZNF526 FOXC2 PHOX2B NSUN2 RPGRIP1 PXDN PIGN CRB1 USP18 LGI4 MTRFR DIS3L2 KCNQ5 SLC19A3 CSNK1G1 UBR1 AP1S2 NEK8 SET POC1A ACADVL ARHGAP31 KCNJ6 NAGLU NKX2-1 ZEB2 TUBB3 SOX9 RXYLT1 CHSY1 SMARCE1 BSND TMCO1 SCO2 KIF7 ATP7A NPC1 KCNC1 CYP2U1 TRMT1 TYRP1 HRAS TCF20 MITF FAM161A SMC1A CDON CEP57 AMPD2 KCNJ11 RAPSN ABCB6 ENPP1 KCTD1 KIF2A SYNE1 ATP8B1 PDE6G RAD21 NAA15 FANCG GJA1 ZDHHC15 EZH2 BCS1L CHRNA4 TERT MORC2 TBL1XR1 EYA1 H4C11 MFRP ZMYND10 TMEM67 BANF1 HSD17B10 RPE65 TTC7A ENTPD1 PAX6 VPS33B SHANK2 CFL2 DPAGT1 RRM2B KCNH5 COA8 DRC2 CLCNKB ARL14EP FRMPD4 NPHS1 TNFRSF13B SZT2 SMC3 NDUFA10 RBM28 GORAB ATP1A3 ZNF711 BCKDHB NLRP5 MGAT2 INPP4A XRCC4 STAT5B DLG4 DNAJC12 POT1 ATIC NEDD4L DDX11 SLC52A3 TAF1 SH3PXD2B UNC80 THAP1 TFAP2B IGSF1 PGM3 SLC35C1 CNTNAP2 UBTF AMER1 SLC2A10 MAN2B1 VMA12 CYP1B1 HYCC1 KIF11 SMOC2 LMNA CLCNKA ANO5 SKIC3 CREBBP AFG3L2 PEX10 DENND5A ZBTB16 SLC4A11 PPM1D AKT3 TBCE GALC IL11 IFT172 AKT1 TBX3 PPP1R15B UBR7 CACNA1H DDB2 TUBB2B MMP13 ABCB11 COLEC10 PDHA1 KIT PPP2R1A ARL6 WNT7A RNF135 VRK1 COG8 CLN6 SCN2A LAMP2 BRAT1 LARGE1 LHX3 ATR IFT140 AP3B2 TSPAN7 CCDC78 AUH TGFBR1 HSF4 PTHLH FBXW4 OTOGL CSPP1 NRXN2 DLL3 IVD THRA RANBP2 MASP1 SLC45A1 ATP8A2 OTUD6B RSPH3 SF3B4 MYCN GRIN2A TINF2 SLC5A5 STIL SLC13A5 EDA SRCAP AXIN1 UGT1A1 MPDZ MSX1 ALG3 EIF4A3 DNAAF19 DHRS3 SLC35A1 TMPRSS6 KDM5B NAXD COL9A2 SCRIB KMT2A CA8 PRSS12 DSPP FANCA ALG11 RIN2 KDM6B TSEN15 TRPS1 TTC8 FOXE3 NDUFS4 PEX13 CHRNB2 FLAD1 SMARCA4 FOXE1 IGBP1 PDCD10 DKC1 NHS FMR1 STT3A ATOH7 FZD6 GLDC MTM1 DLL4 GNPTG CNOT3 PQBP1 MECOM WDR73 SIX1 PPA2 SMCHD1 CRYGD WDR26 CLCN7 RELN KCNQ3 ZSWIM6 KANSL1 KMT2B CHM RIPK4 CPLANE1 SEC61A1 PITX2 SBDS COL1A1 PHGDH MYH8 MAF IARS2 INPP5K TSC1 H3-4 ABCB7 VIPAS39 CA2 COQ5 GATA2 PIP5K1C CLP1 SIX5 DOCK7 GTF2E2 KCNH1 DAG1 TFAP2A SLC33A1 HCFC1 GBA1 EBP HINT1 ZEB1 NF1 CDK10 TMTC3 HSPD1 ALG8 DDC MCEE TP63 IL11RA PREPL GATA4 SCARF2 PLP1 H1-4 NDUFA9 SLC17A5 ALDH3A2 UQCRB RNASEH2C MMP14 ZFP57 CCDC88C HYAL1 ADRA2B PDHX XYLT1 BBS9 KCNB1 AIMP1 MSX2 PRMT9 KCNQ1 ARFGEF2 HSD3B7 ADGRG1 WDR81 PLOD1 FANCM MTHFR RYR3 TBX18 ODAD3 ADK PLOD2 ASCC3 MAB21L2 STRA6 ZCCHC8 C12orf57 TBX1 AFF2 TSEN2 TUFM GJC2 NR2F2 DHCR24 FLVCR1 CPS1 GDI1 LYST BBS10 IGHMBP2 COL10A1 STAMBP NPR2 DDX6 OCRL ELMO2 COG1 NPC2 SALL1 UBA5 ACAD9 POGZ GMPPA JAGN1 FRRS1L CACNA1A BMPER TGDS HCCS CRIM1 NANS CTDP1 TCOF1 DBT SLC39A13 CASK FOLR1 MSI1 GALE ACTA2 BRCA1 BMP2 TK2 DNMT3B VLDLR OBSL1 NDUFA1 SUCLG1 KIRREL3 SMPD1 FAR1 ARG1 PEX12 SPECC1L CEP63 BUB1B DMD GHR CRADD GNB1 C1QBP MAP3K7 FGF12 NCAPH SMO DPF2 MYLK ROGDI KMT2C SCN1A PNPT1 SKIC2 PEX2 PACS2 DEAF1 KCNC3 SRGAP3 ADGRG6 FHL1 MYH10 MMADHC MFSD2A AMT PDE10A IRX5 NECTIN4 POLG PLXND1 FAM20A DYM PET100 SHANK1 CHD3 DLG3 GPSM2 GNAQ COL13A1 CHRNA1 CRELD1 POC1B WT1 CIB2 C2CD3 KLHL7 HACE1 LIAS DNAAF3 LMBRD1 DNAAF6 ALDH1A3 PTPN14 GPC6 PMM2 NR2F1 D2HGDH STAG1 KCNJ10 TIMM8A PSAP RNF168 ASAH1 MAGI2 NT5C3A EFNB1 SDHA CLCN4 SLC25A24 BRWD3 GLI2 CDH1 PRKAR1A TRAPPC9 LZTR1 DDX59 SAMD9 FRMD7 SLC35D1 HEXA NDST1 PIGO KAT6A NOP10 TRAF7 COQ8A DLD PAK3 DGAT1 TUBGCP4 RMND1 CDH23 BBS1 TBR1 LTBP3 PLPBP HDAC8 IFT122 TRAIP ACBD6 TWIST2 KARS1 RNASET2 AFF4 PLK4 PARP1 SLC6A17 NCAPD2 WDPCP ERCC3 CTNNA2 FANCL WDR62 TRAPPC12 TECPR2 UFM1 NALCN FOXP1 LDB3 DNA2 SCAPER GNAS ZIC1 TWIST1 ACAT1 FBN1 POMGNT2 NUS1 UBE2A ATP6V1B2 PITX1 KPNA7 SLC12A5 MOCS2 TSHB CACNA1E SDCCAG8 CNTNAP1 SOBP SLX4 MEF2C MAOA LRBA ALDH18A1 COA5 ASH1L GRIN1 CUL7 NTRK2 AASS ALDH4A1 FBXO25 CAPRIN1 CIC FGF10 ACTA1 SCN1B OPHN1 MAN1B1 TACR3 ALX3 ZMYND11 SLC25A20 GATM CWC27 HOXA1 SMAD6 TBX20 FGF9 PNPLA1 HOXC13 DIP2B WDR19 PGAP1 CHRNG MLYCD PIK3R2 MYT1 NAA10 IDUA WNT5A COX6B1 SLC2A2 ALX4 TBX15 EXT2 ITCH CRX AIFM1 FLVCR2 MANBA PSMD12 FOXP2 AGXT HMGB3 GMPPB PIGA AAAS FGD1 CCDC39 PSMB8 AIRE LONP1 SLC9A9 LEFTY2 L2HGDH GAMT HDAC4 PC POMP PAX2 THOC6 SOX3 RARB SALL4 PTH ALG1 ROBO3 NFIX ACVR1 CDK16 SLC6A9 CLPP USP9X SACS MEGF10 MMP21 MLC1 AUTS2 HNF1B ETFB PAX3 COG7 ATP6V1B1 RAX FANCB RUNX2 PSPH MBOAT7 SCO1 IKBKG DDX3X MATN3 SPRED1 FREM1 PIGW TREX1 DPM1 PEX14 SMAD2 CDH15 COL11A1 SHH EVC GABRG2 TPP1 MCPH1 WDR11 SLC6A3 FRY ASXL1 TGFB2 CCDC22 SLC25A19 TRPV3 TTC19 ETFDH TGFB3 WNT4 HECW2 CEP290 KLHL15 FIG4 CDK13 NECTIN1 HAX1 SATB2 INPPL1 MTOR POLR1D SLC6A1 AGPS GZF1 UBE3A BRAF GATA6 P3H1 GMNN FTL BBS4 PEX7 MCOLN1 ABCD4 LAMC3 SLC6A8 KIF5C OFD1 TRMT10C ITPR1 ACSL4 NAGS CAMK2A ORC4 WDR35 HUWE1 HTRA2 CDT1 ATP6AP2 TTN NRAS JAK3 PIEZO2 COX7B TTI2 ATAD3A SYN1 ABCD1 RBPJ TUSC3 IRF6 MGP KPTN CHRDL1 DMPK PTCH1 HGSNAT ASCC1 CYC1 EDAR HMGCL BOLA3 GNB5 SPG11 MYH3 NSMCE3 DYRK1A TRAPPC2 PIEZO1 SETD5 CC2D1A PLEC AP4S1 BBS5 MRPS22 TMEM70 TACO1 GFM1 FLNA CTNS CFAP410 MRPS34 FAM20C SAMHD1 L1CAM SCN8A KDM5C PGAP3 RAB3GAP2 CCNQ SLC27A4 VSX2 PDSS2 MED12 MAGT1 HSD17B4 TUBA1A MBD5 CERT1 CLN8 RTEL1 KCNK9 EFTUD2 KIFBP SLC52A2 KMT2E KCNA2 SMG9 ARCN1 DOCK6 ETFA PRDM12 PRSS56 NKX3-2 UBE2T RFX6 CDK5RAP2 MCCC2 ABL1 GM2A CFAP418 FLNB SNAP29 LINS1 CIT PCYT1A DMP1 ZNF599 DDHD1 TELO2 ODAD1 HOXB1 ZC4H2 IFT80 ODAPH LRP5 MESP2 CNKSR2 RAD51C MDH2 CPAMD8 NPHP3 SYT1 TGFB1 HIBCH SLC26A2 TAF13 GNAI3 UVSSA HOXD13 PDE4D SHANK3 MMAA PLCB4 ARX USB1 HSPG2 LIG4 SETD1A PGM1 CLN3 FYCO1 DSE IFT43 NPHP4 CRYGC NAXE POLR1C TBX22 GON4L ARHGEF6 NDUFS7 RAB18 UROC1 COL4A1 UROS PCGF2 ITGA6 SETBP1 RTN4IP1 CRYBA1 POMT2 ERCC6L2 SMAD4 DOCK8 PHF6 MOCS1 ELP2 DOLK GLB1 RAB23 NYX HYDIN KMT2D PTH1R MCCC1 GCSH ARSB EIF2AK3 JAG1 CARS2 SNX14 DNM1 ASXL2 ASL STT3B RNASEH2B COL2A1 SOX11 PPP3CA ERCC5 COMP CUL4B KBTBD13 RAI1 AKR1D1 PAX8 MNX1 TBCK CHMP1A DHODH CACNA1G MEGF8 SETD2 ELAC2 OSGEP ATM NADK2 PIK3CA GJB3 PPT1 TRIP11 STAG2 SPARC AHDC1 CRYBB1 DNAH5 RORA KDM5A SLC35A2 SMARCA2 SOX10 LAS1L HOXA11 OTUD7A NPHS2 TMEM237 DHX30 LGI1 SECISBP2 IQSEC2 BLOC1S6 TBC1D20 PAH KRAS PARN LEMD3 COX14 RFT1 GLUD1 TUBB FUCA1 PIK3R1 PTF1A RERE PGAP2 GLIS3 RAB39B KDM1A STXBP1 NFU1 ETHE1 NLGN4X SIL1 FOXP3 GLE1 XPC FZD5 TCTN3 SNAP25 LRP4 MYO7A HEXB OTC WAC SH3BP2 XPA FGFR3 SEC24D PAPSS2 BPTF COX10 SLC9A6 OTULIN AHI1 FLG MAP3K1 PTS CHD4 COL4A4 PRRX1 RAD51 SURF1 ZIC2 CHAMP1 COG5 ATRX HMX1 CAV1 RSPO4 SCN3A PIGQ PYCR2 LAMB1 EOMES FKTN NOTCH2 DCHS1 SLC2A1 MAGEL2 NUBPL DYNC2I2 GDF6 THOC2 CTSK WWOX MECP2 MAP2K2 KCNK4 NONO SRD5A3 SLC6A5 SHROOM3 PITX3 MTMR14 PLA2G6 AIPL1 EP300 MED17 TMEM126B PIGY STN1 TRIM37 DRC1 GLDN CHD2 COQ4 RASA1 BPNT2 LAMA1 ORC6 PRPS1 LFNG MTR GJA8 HOXA13 KRIT1 KITLG GABRA1 CLIC2 KCTD7 MYPN NAGA PRUNE1 GCDH YAP1 LRP2 ASCL1 VANGL1 GFER CAMTA1 LBR SOS1 CDC45 ADAMTS18 NCAPD3 AFF3 NLGN3 EPB41L1 TAB2 TRIP13 CHUK AARS1 BPIFB6 GRIN2B TFRC TBX4 KCNQ2 TH GDF5 ROR2 BRIP1 ARHGEF9 TANGO2 COL4A3 GRHL2 DCAF17 CEP41 MICU1 ERF MAFB GPAA1 EMG1 CDC6 LRIT3 PDSS1 CTCF ODAD2 B3GALT6 CISD2 SRY UTP4 ARID1A PDE6H BMPR1B SPTAN1 BCL11A RABL6 NIPBL UPF3B NEK1 EXPH5 POU1F1 ZBTB18 SLC39A8 SCYL1 NSDHL FGFR1 GBA2 SNRPB SLC16A2 MEOX1 GRIK2 ATP13A2 KLHL40 MAT1A PURA CCDC8 ASPH NR5A1 ELOVL4 MKKS FOXRED1 SUFU TMEM216 SUMO1 SCN11A CDKN1C NOVA2 MSL3 TBXAS1 FEZF1 IGF2 ACTG1 SIX3 YY1 HADHA ACADM PTCHD1 SIX6 FREM2 NOG IHH SELENOI FBXL4 HPSE2 MMAB NMNAT1 DLX5 IFIH1 QDPR SGSH CYB5R3 DLAT ZMYM6 SCN4A COQ2 CUX2 DDHD2 AR RNASEH2A SNX3 JAM3 KIF4A MPV17 FKBP14 TRPV4 NEU1 MYH9 CD151 SKI PROP1 COL9A3 SRP54 CEP83 FH ERMARD TRIP12 FANCE CC2D2A BCOR CACNA1D KIAA0586
